Paper: PMC10334605
Source: Rummagene, which extracts columns of genes from supplementary tables. Genes are given as human symbols even where the study used another organism, and not in the table's order.

Column: 13578_2023_1082_MOESM1_ESM.docx-0-Unnamed_0
Caption: Site-directed mutagenesis in EDAR cDNA were performed using an overlap-extension PCR protocol [**1**]  Additional file 1: Fig S1. EDA triggers PM translocation of its receptor EDAR. Fig S2. PM protein levels of EDAR increase while Cyt EDAR decrease during 10 to 30 min with EDA treatment. Fig S3. EDA does not increase total EDAR protein levels within 2 h. Fig S4. EDA triggers PM translocation of its receptor EDAR. Fig S5. EDAR-associated proteins are colocalized with EDAR under EDA treatment. Fig S6. EDAR-associated protein levels increase in total cell lysate upon EDA treatment. Fig S7. SNAP23 siRNA efficiently downregulates SNAP23. Fig S8. A schematic shows the structures of AAV plasmids constructed in this study. Fig S9. H89 inhibits PKA activity and plasma membrane trafficking of EDAR in skin tissues. Fig S10. SNAP23 knockdown inhibits plasma membrane trafficking of EDAR in skin tissues. Fig S11. Screening identifies HED-linked mutations in EDAR leading to failed PM translocation. Table S1. Components of EDAR complexes determined by MS. Table S2. Antibodies used in this study. Table S3. The overlapping PCR primers used in site-directed mutagenesis of EDAR
Genes (102): ABCB10, LSR, CTNNA1, TMEM192, CNNM3, RAB1A, PCYOX1, ACP2, ISY1, GNA13, C1orf115, TLCD3A, ADRM1, ABCB11, FIGNL1, WWP2, GNG12, KTN1, ARMCX3, TNFRSF10A, DDR1, PRKAR2A, VAMP3, MDN1, SLC3A2, SMC3, ADCY3, STOM, TGFBR2, GPR107, PTPRS, LEO1, YBX3, STX12, TMED3, SNAP23, SDHB, RRBP1, ZNF585B, IARS1, AKAP9, TNFRSF10B, LRP10, STX7, LRP12, ERMP1, EGFR, TIMM21, SPINT2, SRPRA, PI4K2A, ADCY9, NPC1, AURKB, RPL4, VAMP8, SLC12A7, INSR, CAV1, BTK, PTPRD, EPHB3, PFKP, CLCN7, BMPR1A, STX6, MYO6, STARD3, FAM3C, ALDH1B1, VAMP7, RPL8, LCLAT1, CANX, GFPT1, GTPBP6, VAMP2, TMX4, HCCS, ACSL3, STXBP3, TMEM205, SLC27A2, STX4, SLC20A1, VAMP1, EDAR, ZNF585A, BTBD1, ARL8A, TRAM1, SCFD1, CSNK1D, FYN, DCAKD, PIP4P1, SLC25A1, ATP2B1, NCSTN, PNPLA6, TAP1, AIMP1
